Paper: PMC6263958
Source: Rummagene, which extracts columns of genes from supplementary tables. Genes are given as human symbols even where the study used another organism, and not in the table's order.

Column: v1.xml-Table_1-Human_subjects
Genes (7): C2, C3, C4A, C5, C6, PSMD1, RPS5
